Source: Rummagene, which extracts columns of genes from supplementary tables. Genes are given as human symbols even where the study used another organism, and not in the table's order.

Genes (8): ALOX5AP ANXA1 APOL1 DSTN FCER1G HLA-DPB1 PGK1 SERPINA1
Column: jci-134-176161-s068.pdf-3-Protein

Genes (1732): A1BG A2M ABCA2 ABCA8 ABCB6 ABCB9 ABHD12B ABHD16A ABI1 ACADVL ACBD3 ACE ACHE ACLY ACO2 ACP1 ACP4 ACSL1 ACTB ACTC1 ACTN1 ACTN4 ACTR1A ACTR2 ACTR3 ADAM10 ADD1 ADD2 ADD3 ADGRE5 ADGRL3 ADH1B ADH5 ADIPOQ AFM AGPAT1 AGT AGTRAP AHCY AHCYL1 AHNAK AHNAK2 AHSG AIDA AIFM1 AK1 AKAP12 AKAP13 AKNA AKR1C3 AKR7A2 ALAD ALB ALDH16A1 ALDH1A1 ALDH1A2 ALDH1A3 ALDH2 ALDH3A2 ALDH3B1 ALDH9A1 ALDOA ALDOC ALG5 ALOX15 ALOX5AP ALPL ALPP AMBP ANK1 ANKFY1 ANKRD11 ANKRD2 ANO1 ANO6 ANPEP ANXA1 ANXA11 ANXA13 ANXA2 ANXA3 ANXA4 ANXA5 ANXA6 ANXA7 ANXA8 ANXA8L1 AOC3 AOX1 AP1B1 AP1G1 AP2A1 AP2B1 AP2M1 AP2S1 AP3D1 APCS APEH APMAP APOA1 APOA2 APOA4 APOB APOC1 APOC3 APOD APOE APOH APOL1 APOM APRT AQP1 AQP9 ARAP1 ARF3 ARF4 ARF5 ARF6 ARG1 ARHGAP1 ARHGAP17 ARHGAP18 ARHGDIA ARHGDIB ARHGEF2 ARHGEF7 ARL3 ARL6IP1 ARL6IP5 ARL8A ARPC1B ARPC2 ARPC4 ARPC5 ARR3 ARRDC1 ASAP2 ASPH ASPN ASS1 ATL3 ATM ATP11A ATP1A1 ATP1B1 ATP1B3 ATP2A1 ATP2A2 ATP2A3 ATP2B1 ATP2B2 ATP2B4 ATP5F1A ATP5F1B ATP5F1C ATP5F1E ATP5MC1 ATP5MF ATP5MG ATP5PB ATP5PD ATP5PO ATP6AP1 ATP6V0A1 ATP6V0D1 ATP6V1A ATRN AZGP1 AZU1 B2M B4GALT1 BAG2 BAIAP2 BASP1 BBS7 BCAM BCAP29 BCAP31 BCHE BDH2 BGN BLMH BLVRA BLVRB BPGM BPI BPIFA1 BPIFB1 BPNT2 BRI3BP BRINP2 BROX BSG BST1 BST2 BTD BTN3A3 C1QA C1QB C1QBP C1QC C1R C1RL C1S C1orf52 C2 C3 C4A C4B C4BPA C4BPB C5 C6 C6orf132 C7 C8A C8B C8G C9 CA1 CA12 CA2 CA3 CA4 CAB39 CACNA2D1 CAD CADM3 CALB2 CALD1 CALHM2 CALM3 CALML5 CALR CALU CAMK2D CAMP CAND1 CANX CAP1 CAPG CAPN1 CAPN2 CAPNS1 CAPS CAPZA1 CAPZA2 CAPZB CASP14 CASQ1 CAST CAT CAV1 CAV2 CAVIN1 CAVIN2 CAVIN3 CAVIN4 CBR1 CBY2 CCDC47 CCDC73 CCDC88A CCM2 CCNB3 CCNY CCT2 CCT3 CCT4 CCT5 CCT6A CCT7 CCT8 CD109 CD14 CD151 CD163 CD200 CD248 CD276 CD34 CD36 CD38 CD4 CD44 CD47 CD53 CD55 CD58 CD59 CD5L CD63 CD74 CD81 CD82 CD9 CD99 CD99L2 CDC16 CDC42 CDC50A CDH7 CDHR3 CDIPT CDK13 CDS2 CEACAM6 CEACAM7 CEACAM8 CEMIP CEP295 CES1 CFB CFD CFH CFHR2 CFHR5 CFI CFL1 CFP CHCHD3 CHMP1A CHMP1B CHMP2A CHMP4B CHMP5 CHN1 CHP1 CIB1 CISD2 CKAP4 CKB CKM CLDN1 CLDN10 CLDN3 CLDN6 CLEC16A CLEC2A CLEC3B CLEC4M CLIC1 CLIC2 CLIC3 CLIC4 CLIC5 CLN6 CLTA CLTC CLU CLUL1 CMBL CMTM3 CMTM7 CNDP2 CNNM4 CNOT12 CNP COL12A1 COL14A1 COL18A1 COL19A1 COL1A1 COL1A2 COL23A1 COL27A1 COL3A1 COL4A2 COL6A1 COL6A2 COL6A3 COLEC12 COMP COMT COPA COPB1 COPB2 COPE COPG1 CORO1A CORO1C COTL1 COX4I1 COX5B COX6C COX7B COX7C CP CPA3 CPB2 CPM CPN1 CPN2 CPNE1 CPNE3 CPT1A CRABP2 CRB2 CRIP1 CRIP2 CRISP3 CRK CRKL CRP CRYAB CRYZ CSNK1A1 CSNK2A1 CSNK2B CSRP1 CST3 CSTA CSTB CTDSP1 CTNNA1 CTNNA2 CTNNB1 CTNND1 CTSB CTSD CTSG CTSS CUL3 CWC22 CXCR1 CYB5A CYB5B CYB5R3 CYBA CYBB CYBC1 CYBRD1 CYFIP1 CYP2R1 CYP4F2 CYRIB CYSTM1 DAD1 DAPK1 DARS1 DBN1 DBNL DCAF6 DCD DCDC1 DCN DCTN1 DCTN2 DDAH2 DDB1 DDI2 DDOST DDX3X DENND5B DERA DHCR7 DHRS7 DHX9 DLAT DLST DMBT1 DMD DMTN DNA2 DNAH2 DNAJB11 DNAJC5 DNM2 DNMBP DNPEP DNPH1 DOCK11 DOCK2 DPAGT1 DPP3 DPP4 DPYSL2 DPYSL3 DSC1 DSC2 DSG2 DSG3 DSP DST DSTN DYNC1H1 DYNC1I2 DYNC1LI2 DYNLL1 DYNLRB1 DZIP1 ECM1 EEA1 EEF1A1 EEF1B2 EEF1G EEF2 EFEMP1 EFR3A EGFR EHD1 EHD2 EHD3 EHD4 EIF3A EIF3B EIF3CL EIF3E EIF3F EIF3H EIF3I EIF3K EIF3M EIF4A2 EIF4B EIF5A ELANE ELMOD2 EMILIN1 EMILIN2 EMP2 EMP3 ENDOD1 ENG ENO1 EPB41 EPB41L2 EPB41L3 EPB42 EPCAM EPHX1 EPPK1 EPRS1 EPS8 EPS8L1 EPS8L2 ERAP1 ERBIN ERGIC1 ERGIC3 ERICH3 ERLIN1 ERLIN2 ERMAP ERMP1 ERP29 ERP44 ESD ESYT1 ESYT2 ETFA EXOC3 EXOSC9 EZR F10 F11 F11R F12 F13A1 F2 F5 F8 F9 FAAH FABP4 FABP5 FAM162A FAM186B FAM3C FAP FAS FASN FAT4 FBLN1 FBN1 FBXO7 FCER1G FCGBP FCGR2B FCGR3A FCGRT FCN1 FCN2 FCN3 FDPS FEM1A FERMT3 FETUB FGA FGB FGG FGL2 FHL1 FIS1 FKBP11 FKBP1A FKBP2 FLG FLG2 FLNA FLNB FLNC FLOT1 FLOT2 FN1 FN3K FN3KRP FOLR1 FRMD3 FSCN1 FSIP2 FTH1 FTL FXYD1 G6PD GAK GALNT1 GALNT2 GALNT7 GANAB GAPDH GAPVD1 GAS1 GATB GC GCA GCLM GCSAM GDE1 GDI1 GDI2 GET3 GGT1 GGT5 GHDC GJA1 GLG1 GLIPR2 GLO1 GLOD4 GLRX GLUD1 GLUL GMPPA GMPR GNA11 GNA13 GNA14 GNAI1 GNAI2 GNAI3 GNAQ GNAS GNB1 GNB2 GNB4 GNG12 GNG2 GNG5 GOLIM4 GOLM1 GOLPH3 GOLT1B GORASP2 GP1BB GP9 GPC4 GPD2 GPI GPM6A GPNMB GPR107 GPR4 GPRC5A GPRC5B GPRC5C GPS1 GPX1 GPX3 GPX4 GSAP GSN GSR GSS GSTM1 GSTM3 GSTO1 GSTP1 GTSE1 GYG1 GYPA GYPC GYS1 H2AC21 H2AC4 H2AX H2BC11 H2BC13 H3C1 H4C1 H6PD HABP2 HACD3 HACL2 HADHA HADHB HAPLN2 HAPLN4 HAS1 HBA1 HBB HBD HBG1 HBG2 HEBP1 HECTD3 HEG1 HFE HGFAC HGS HINT1 HLA-A HLA-B HLA-C HLA-DMB HLA-DPA1 HLA-DPB1 HLA-DRA HLA-DRB1 HLA-DRB3 HLA-DRB5 HLA-E HM13 HNRNPD HNRNPH1 HNRNPK HNRNPM HNRNPU HNRNPUL2 HP HPCAL1 HPR HPX HRG HRNR HSD17B10 HSD17B11 HSD17B12 HSD17B4 HSD17B6 HSDL2 HSP90AA1 HSP90AB1 HSP90B1 HSPA1B HSPA4 HSPA5 HSPA8 HSPA9 HSPB1 HSPB6 HSPD1 HSPE1 HSPG2 HTRA1 HYDIN HYOU1 IARS1 ICAM1 ICAM3 IDH1 IFITM3 IFT172 IFT22 IFT27 IFT54 IFT56 IFT80 IGF2R IGFALS IGLL1 IGLL5 IGSF1 IL1RAP IL6ST ILK IMMT IMPDH2 INPP5A IPO5 IQGAP1 IRS4 ISG15 IST1 ITGA2B ITGA3 ITGA5 ITGA6 ITGAM ITGAV ITGB1 ITGB2 ITGB3 ITGB5 ITIH1 ITIH2 ITIH3 ITIH4 ITLN1 ITM2B ITPA JAGN1 JAK1 JCHAIN JUP KCNAB2 KCNT1 KCTD12 KDELR1 KDM3A KDM4C KEL KIF22 KIF3B KIF4A KIRREL1 KLKB1 KNG1 KPNB1 KRAS KRT1 KRT10 KRT13 KRT14 KRT16 KRT17 KRT18 KRT19 KRT2 KRT36 KRT5 KRT6A KRT6B KRT6C KRT7 KRT72 KRT77 KRT78 KRT8 KRT82 KRT9 LAMB1 LAMC1 LAMP1 LAMTOR2 LAMTOR3 LAP3 LASP1 LBP LBR LCN2 LCP1 LDHA LDHB LGALS1 LGALS3 LGALS3BP LGALS8 LGALS9 LILRB3 LIMA1 LIMS1 LIN7C LIPE LITAF LMAN1 LMAN2 LMAN2L LMNA LMNB1 LNPEP LNPK LOC102724971 LPA LPCAT2 LPCAT3 LRG1 LRP1 LRPAP1 LRRC31 LRRC57 LRRK1 LRRN4 LSAMP LTA4H LTF LUM LXN LYN LYVE1 LYZ LZTFL1 M6PR MACF1 MACROH2A1 MAGT1 MAN1A1 MANF MAOA MAOB MARCKS MARCKSL1 MASP1 MASP2 MATN2 MATR3 MB MBL2 MBOAT7 MBP MCAM MCEMP1 MCM6 MCM7 MDH1 MDH2 MDM2 MDN1 MEI1 MELTF MFAP4 MFAP5 MFF MFGE8 MGA MGAM MGST1 MGST2 MGST3 MIF MLEC MMP9 MNDA MOB1B MOCS3 MOGS MPIG6B MPO MPP1 MRC1 MRGPRF MSH4 MSLN MSN MT-ATP6 MT-CO2 MTHFD1 MTOR MUC1 MUC16 MUC19 MUC5B MVP MX1 MXD4 MYADM MYCBP2 MYCBPAP MYCL MYDGF MYH1 MYH10 MYH11 MYH14 MYH4 MYH7 MYH9 MYL12B MYL6 MYLK MYO18A MYO1B MYO1C MYO1D MYO1G MYOF N4BP2 NAMPT NAP1L1 NAPA NAXE NCKAP1 NCOA2 NCSTN NDRG1 NDUFA10 NDUFB3 NDUFB5 NEBL NECAB2 NECTIN2 NEDD8 NEGR1 NHERF1 NHERF2 NIBAN1 NIBAN2 NID2 NIPSNAP3B NME1 NME2 NMT2 NNMT NNT NOA1 NOMO3 NOTCH2 NPC1L1 NPEPPS NPM1 NPR1 NPTN NQO1 NSDHL NSFL1C NT5E NTRK1 NUCB1 NUCB2 NUCLEOLIN NUP188 OGN OLFM4 OLFML2B OPA1 OR1M1 ORC3 ORM1 ORM2 OTUB1 OVGP1 OXSR1 P4HB PABPC1 PABPC4 PACSIN2 PACSIN3 PAFAH1B3 PAICS PAK6 PALM PALS1 PARK7 PARP4 PARVB PATJ PBRM1 PCBP1 PCDHGC5 PCGF5 PCMT1 PCNX1 PCOLCE PCYOX1 PDCD10 PDCD6 PDCD6IP PDCL PDE5A PDGFRB PDIA3 PDIA4 PDIA6 PDLIM1 PEBP1 PECAM1 PEF1 PF4 PFKL PFKM PFKP PFN1 PFN2 PGAM1 PGD PGK1 PGK2 PGLS PGLYRP2 PGM1 PGRMC1 PGRMC2 PHB1 PHB2 PHGDH PHKA2 PHPT1 PI16 PI4K2A PI4KA PIGR PIK3CB PIP PIP4K2A PITPNB PKHD1L1 PKLR PKM PKP2 PLA2G4A PLA2G6 PLCB1 PLCB3 PLCD1 PLCH1 PLEC PLEK PLG PLIN1 PLIN4 PLLP PLOD3 PLP2 PLPP1 PLS3 PLSCR1 PLSCR3 PLSCR4 PLTP PLXNB2 PMEL PNCK PNP PNPLA8 PODXL PON1 POR POSTN PPA1 PPIA PPIB PPL PPP1CA PPP1CB PPP2CB PPP2R1A PPP2R2A PPP3CB PRDM2 PRDX1 PRDX2 PRDX3 PRDX4 PRDX5 PRDX6 PRELP PRG4 PRKACA PRKAR1A PRKAR2A PRKCA PRKCB PRKCQ PRKCSH PRKDC PRNP PROCR PROM1 PROS1 PRPF8 PRPS1 PRXL2A PSMA1 PSMA2 PSMA3 PSMA4 PSMA5 PSMA6 PSMA7 PSMB1 PSMB2 PSMB3 PSMB4 PSMB5 PSMB6 PSMB7 PSMB8 PSMB9 PSMC2 PSMC3 PSMC5 PSMC6 PSMD10 PSMD11 PSMD13 PSMD14 PSMD2 PSMD3 PSMD6 PSMD7 PSMD8 PSME1 PSME2 PTBP1 PTGDS PTGES3 PTGFRN PTGIS PTGR1 PTGS1 PTK7 PTPN1 PTPRC PTPRF PTPRG PTPRJ PTTG1IP PTX3 PURA PVR PYGL PYGM PYROXD2 PZP QSOX1 QSOX2 RAB10 RAB11A RAB13 RAB14 RAB18 RAB1A RAB1B RAB23 RAB27A RAB2A RAB31 RAB35 RAB3D RAB5A RAB5B RAB5C RAB6A RAB7A RAB8A RAB8B RAC1 RAC2 RACK1 RAD23A RAD23B RAI14 RALA RALB RAN RAP1A RAP1B RAP2B RARS1 RBM12B RBP1 RBP4 RCN1 RDX RECK REEP5 RELA RENBP RER1 RETN RETREG3 RETSAT RFTN1 RFX3 RHAG RHCE RHEB RHOA RHOB RHOC RHOG RIOK1 RNF123 RNF213 RNH1 RNPEP ROCK2 ROR2 RP2 RPL10 RPL10A RPL11 RPL13 RPL13A RPL14 RPL15 RPL17 RPL18 RPL18A RPL19 RPL21 RPL22 RPL23 RPL24 RPL26 RPL27 RPL27A RPL28 RPL29 RPL3 RPL32 RPL34 RPL35 RPL35A RPL36 RPL36A RPL4 RPL5 RPL6 RPL7 RPL7A RPL8 RPL9 RPLP0 RPN1 RPN2 RPS11 RPS12 RPS13 RPS14 RPS15 RPS15A RPS16 RPS18 RPS2 RPS23 RPS24 RPS26 RPS3 RPS3A RPS4X RPS5 RPS6 RPS6KA3 RPS8 RPS9 RPSA RPUSD2 RRAS RRAS2 RRBP1 RRM2B RSAD2 RSU1 RTN2 RTN3 RTN4 RUVBL1 RUVBL2 S100A10 S100A11 S100A16 S100A2 S100A4 S100A6 S100A7 S100A8 S100A9 SAA1 SAA2 SAA4 SACM1L SAR1A SASH1 SCAMP1 SCAMP2 SCAMP3 SCAMP4 SCARB2 SCCPDH SCEL SCGN SCP2 SDCBP SDHA SDHB SDHC SEC11A SEC13 SEC22B SEC23A SEC61A1 SEC61B SEC63 SELENBP1 SELENOP SEMA3D SEMG1 SEPTIN10 SEPTIN11 SEPTIN2 SEPTIN7 SEPTIN8 SEPTIN9 SERINC1 SERINC3 SERINC5 SERP1 SERPINA1 SERPINA3 SERPINA4 SERPINA5 SERPINA6 SERPINA7 SERPINB1 SERPINB3 SERPINB6 SERPINC1 SERPIND1 SERPINF1 SERPINF2 SERPING1 SERPINH1 SETSIP SFRP1 SFT2D2 SH3BGRL SH3BGRL3 SH3BP4 SHBG SHF SHISAL2B SHROOM3 SIGLEC5 SIGLEC9 SIRPA SKIC2 SKP1 SLC14A1 SLC15A2 SLC16A1 SLC16A2 SLC1A5 SLC25A1 SLC25A11 SLC25A24 SLC25A3 SLC25A4 SLC25A5 SLC25A6 SLC26A2 SLC28A3 SLC29A1 SLC2A1 SLC2A3 SLC30A7 SLC34A2 SLC35B2 SLC39A11 SLC39A7 SLC39A8 SLC3A2 SLC40A1 SLC43A2 SLC43A3 SLC44A2 SLC44A4 SLC4A1 SLC4A2 SLC75A1 SLIT1 SLK SLMAP SMIM1 SMPD3 SMPDL3B SNAP23 SNAP91 SNCA SNRNP200 SNRPA SNX2 SNX6 SOD1 SOD2 SOD3 SORD SOX15 SPATA1 SPCS1 SPCS2 SPCS3 SPN SPP1 SPP2 SPPL2A SPTA1 SPTAN1 SPTB SPTBN1 SPTLC1 SQOR SRI SRL SRP68 SRPRA SRPRB SRSF1 SRSF3 SRSF4 SSR1 SSR3 SSR4 SSRP1 ST13 STAB1 STEAP1 STEAP2 STEAP4 STING1 STIP1 STK24 STOM STOML2 STT3A STT3B STX3 STX4 STX5 STX7 STXBP1 STXBP2 STXBP3 SUB1 SULT1A3 SULT2B1 SUMF2 SUN2 SUN3 SUPT16H SURF4 SUSD2 SYK SYNGR2 SYPL1 TAGLN TAGLN2 TALDO1 TAP1 TAP2 TAPBP TBC1D10A TBC1D2 TBXAS1 TCN1 TCP1 TECR TECTA TF TFG TFRC TGFBI TGM1 TGM2 TGM3 TGOLN2 THAP4 THBS1 THEM6 THY1 TIMM50 TKT TLN1 TLR2 TM4SF1 TM9SF2 TM9SF3 TM9SF4 TMBIM1 TMBIM6 TMED10 TMED2 TMED4 TMED5 TMED7 TMED9 TMEM109 TMEM115 TMEM119 TMEM14C TMEM165 TMEM192 TMEM205 TMEM33 TMEM43 TMEM64 TMEM97 TMF1 TMOD1 TMSB4X TMT1A TMTC4 TMX1 TMX3 TMX4 TNFAIP2 TNPO2 TNXB TOLLIP TOR1AIP1 TPBG TPI1 TPM1 TPM2 TPM3 TPM4 TPP1 TPPP3 TPT1 TRAM1 TRIM56 TRIP12 TRMT1 TRMT1L TSG101 TSLIG3A TSPAN15 TSPAN3 TSPAN4 TSPAN6 TSPO TTC9B TTF1 TTN TTR TUBA1B TUBA4A TUBAL3 TUBB TUBB4B TUBB6 TUFM TVP23C TXN TXNDC12 TXNDC5 UBA1 UBAP1 UBB UBE2F UBE2L3 UBE2N UBE2O UBE2V1 UBR4 UCHL1 UGDH UGGT1 UGP2 UPK1B UPK3B UQCR10 UQCRB UQCRC1 UQCRC2 UQCRFS1 UQCRQ USO1 USP15 USP5 USP9X VAMP3 VAMP8 VAPA VARS1 VASP VAT1 VCAM1 VCAN VCL VCP VDAC1 VDAC2 VDAC3 VIM VKORC1 VKORC1L1 VNN1 VNN2 VPS11 VPS26A VPS29 VSIG4 VSIR VTA1 VTCN1 VTN VWA5A VWF WARS1 WBP2 WDR1 WDR11 WDR35 WNK1 WWC2 XK XKR3 XPNPEP1 XPO1 XPO7 XRCC5 XRCC6 YARS1 YBX1 YES1 YIF1A YIPF5 YWHAB YWHAE YWHAG YWHAH YWHAQ YWHAZ ZG16B ZMPSTE24 ZMYM1 ZNF225 ZNF317 ZNF672 ZNF804B ZZEF1
Column: jci-134-176161-s069.xlsx-Quantification_data_1825prot-Gene_name; jci-134-176161-s069.xlsx-Figure_6A-protein; jci-134-176161-s069.xlsx-Figure_6C-Protein_Name; jci-134-176161-s069.xlsx-Figure_6D-Protein_name; jci-134-176161-s072.xlsx-Figure_6A-Unnamed_1; and 2 more

Genes (1731): A1BG A2M ABCA2 ABCA8 ABCB6 ABCB9 ABHD12B ABHD16A ABI1 ACADVL ACBD3 ACE ACHE ACLY ACO2 ACP1 ACP4 ACSL1 ACTB ACTC1 ACTN1 ACTN4 ACTR1A ACTR2 ACTR3 ADAM10 ADD1 ADD2 ADD3 ADGRE5 ADGRL3 ADH1B ADH5 ADIPOQ AFM AGPAT1 AGT AGTRAP AHCY AHCYL1 AHNAK AHNAK2 AHSG AIDA AIFM1 AK1 AKAP12 AKAP13 AKNA AKR1C3 AKR7A2 ALAD ALB ALDH16A1 ALDH1A1 ALDH1A2 ALDH1A3 ALDH2 ALDH3A2 ALDH3B1 ALDH9A1 ALDOA ALDOC ALG5 ALOX15 ALOX5AP ALPL ALPP AMBP ANK1 ANKFY1 ANKRD11 ANKRD2 ANO1 ANO6 ANPEP ANXA1 ANXA11 ANXA13 ANXA2 ANXA3 ANXA4 ANXA5 ANXA6 ANXA7 ANXA8 ANXA8L1 AOC3 AOX1 AP1B1 AP1G1 AP2A1 AP2B1 AP2M1 AP2S1 AP3D1 APCS APEH APMAP APOA1 APOA2 APOA4 APOB APOC1 APOC3 APOD APOE APOH APOL1 APOM APRT AQP1 AQP9 ARAP1 ARF3 ARF4 ARF5 ARF6 ARG1 ARHGAP1 ARHGAP17 ARHGAP18 ARHGDIA ARHGDIB ARHGEF2 ARHGEF7 ARL3 ARL6IP1 ARL6IP5 ARL8A ARPC1B ARPC2 ARPC4 ARPC5 ARR3 ARRDC1 ASAP2 ASPH ASPN ASS1 ATL3 ATM ATP11A ATP1A1 ATP1B1 ATP1B3 ATP2A1 ATP2A2 ATP2A3 ATP2B1 ATP2B2 ATP2B4 ATP5F1A ATP5F1B ATP5F1C ATP5F1E ATP5MC1 ATP5MF ATP5MG ATP5PB ATP5PD ATP5PO ATP6AP1 ATP6V0A1 ATP6V0D1 ATP6V1A ATRN AZGP1 AZU1 B2M B4GALT1 BAG2 BAIAP2 BASP1 BBS7 BCAM BCAP29 BCAP31 BCHE BDH2 BGN BLMH BLVRA BLVRB BPGM BPI BPIFA1 BPIFB1 BPNT2 BRI3BP BRINP2 BROX BSG BST1 BST2 BTD BTN3A3 C1QA C1QB C1QBP C1QC C1R C1RL C1S C1orf52 C2 C3 C4A C4B C4BPA C4BPB C5 C6 C6orf132 C7 C8A C8B C8G C9 CA1 CA12 CA2 CA3 CA4 CAB39 CACNA2D1 CAD CADM3 CALB2 CALD1 CALHM2 CALM3 CALML5 CALR CALU CAMK2D CAMP CAND1 CANX CAP1 CAPG CAPN1 CAPN2 CAPNS1 CAPS CAPZA1 CAPZA2 CAPZB CASP14 CASQ1 CAST CAT CAV1 CAV2 CAVIN1 CAVIN2 CAVIN3 CAVIN4 CBR1 CBY2 CCDC47 CCDC73 CCDC88A CCM2 CCNB3 CCNY CCT2 CCT3 CCT4 CCT5 CCT6A CCT7 CCT8 CD109 CD14 CD151 CD163 CD200 CD248 CD276 CD34 CD36 CD38 CD4 CD44 CD47 CD53 CD55 CD58 CD59 CD5L CD63 CD74 CD81 CD82 CD9 CD99 CD99L2 CDC16 CDC42 CDC50A CDH7 CDHR3 CDIPT CDK13 CDS2 CEACAM6 CEACAM7 CEACAM8 CEMIP CEP295 CES1 CFB CFD CFH CFHR2 CFHR5 CFI CFL1 CFP CHCHD3 CHMP1A CHMP1B CHMP2A CHMP4B CHMP5 CHN1 CHP1 CIB1 CISD2 CKAP4 CKB CKM CLDN1 CLDN10 CLDN3 CLDN6 CLEC16A CLEC2A CLEC3B CLEC4M CLIC1 CLIC2 CLIC3 CLIC4 CLIC5 CLN6 CLTA CLTC CLU CLUL1 CMBL CMTM3 CMTM7 CNDP2 CNNM4 CNOT12 CNP COL12A1 COL14A1 COL18A1 COL19A1 COL1A1 COL1A2 COL23A1 COL27A1 COL3A1 COL4A2 COL6A1 COL6A2 COL6A3 COLEC12 COMP COMT COPA COPB1 COPB2 COPE COPG1 CORO1A CORO1C COTL1 COX4I1 COX5B COX6C COX7B COX7C CP CPA3 CPB2 CPM CPN1 CPN2 CPNE1 CPNE3 CPT1A CRABP2 CRB2 CRIP1 CRIP2 CRISP3 CRK CRKL CRP CRYAB CRYZ CSNK1A1 CSNK2A1 CSNK2B CSRP1 CST3 CSTA CSTB CTDSP1 CTNNA1 CTNNA2 CTNNB1 CTNND1 CTSB CTSD CTSG CTSS CUL3 CWC22 CXCR1 CYB5A CYB5B CYB5R3 CYBA CYBB CYBC1 CYBRD1 CYFIP1 CYP2R1 CYP4F2 CYRIB CYSTM1 DAD1 DAPK1 DARS1 DBN1 DBNL DCAF6 DCD DCDC1 DCN DCTN1 DCTN2 DDAH2 DDB1 DDI2 DDOST DDX3X DENND5B DERA DHCR7 DHRS7 DHX9 DLAT DLST DMBT1 DMD DMTN DNA2 DNAH2 DNAJB11 DNAJC5 DNM2 DNMBP DNPEP DNPH1 DOCK11 DOCK2 DPAGT1 DPP3 DPP4 DPYSL2 DPYSL3 DSC1 DSC2 DSG2 DSG3 DSP DST DSTN DYNC1H1 DYNC1I2 DYNC1LI2 DYNLL1 DYNLRB1 DZIP1 ECM1 EEA1 EEF1A1 EEF1B2 EEF1G EEF2 EFEMP1 EFR3A EGFR EHD1 EHD2 EHD3 EHD4 EIF3A EIF3B EIF3CL EIF3E EIF3F EIF3H EIF3I EIF3K EIF3M EIF4A2 EIF4B EIF5A ELANE ELMOD2 EMILIN1 EMILIN2 EMP2 EMP3 ENDOD1 ENG ENO1 EPB41 EPB41L2 EPB41L3 EPB42 EPCAM EPHX1 EPPK1 EPRS1 EPS8 EPS8L1 EPS8L2 ERAP1 ERBIN ERGIC1 ERGIC3 ERICH3 ERLIN1 ERLIN2 ERMAP ERMP1 ERP29 ERP44 ESD ESYT1 ESYT2 ETFA EXOC3 EXOSC9 EZR F10 F11 F11R F12 F13A1 F2 F5 F8 F9 FAAH FABP4 FABP5 FAM162A FAM186B FAM3C FAP FAS FASN FAT4 FBLN1 FBN1 FBXO7 FCER1G FCGBP FCGR2B FCGR3A FCGRT FCN1 FCN2 FCN3 FDPS FEM1A FERMT3 FETUB FGA FGB FGG FGL2 FHL1 FIS1 FKBP11 FKBP1A FKBP2 FLG FLG2 FLNA FLNB FLNC FLOT1 FLOT2 FN1 FN3K FN3KRP FOLR1 FRMD3 FSCN1 FSIP2 FTH1 FTL FXYD1 G6PD GAK GALNT1 GALNT2 GALNT7 GANAB GAPDH GAPVD1 GAS1 GATB GC GCA GCLM GCSAM GDE1 GDI1 GDI2 GET3 GGT1 GGT5 GHDC GJA1 GLG1 GLIPR2 GLO1 GLOD4 GLRX GLUD1 GLUL GMPPA GMPR GNA11 GNA13 GNA14 GNAI1 GNAI2 GNAI3 GNAQ GNAS GNB1 GNB2 GNB4 GNG12 GNG2 GNG5 GOLIM4 GOLM1 GOLPH3 GOLT1B GORASP2 GP1BB GP9 GPC4 GPD2 GPI GPM6A GPNMB GPR107 GPR4 GPRC5A GPRC5B GPRC5C GPS1 GPX1 GPX3 GPX4 GSAP GSN GSR GSS GSTM1 GSTM3 GSTO1 GSTP1 GTSE1 GYG1 GYPA GYPC GYS1 H2AC21 H2AC4 H2AX H2BC11 H2BC13 H3C1 H4C1 H6PD HABP2 HACD3 HACL2 HADHA HADHB HAPLN2 HAPLN4 HAS1 HBA1 HBB HBD HBG1 HBG2 HEBP1 HECTD3 HEG1 HFE HGFAC HGS HINT1 HLA-A HLA-B HLA-C HLA-DMB HLA-DPA1 HLA-DPB1 HLA-DRA HLA-DRB1 HLA-DRB3 HLA-DRB5 HLA-E HM13 HNRNPD HNRNPH1 HNRNPK HNRNPM HNRNPU HNRNPUL2 HP HPCAL1 HPR HPX HRG HRNR HSD17B10 HSD17B11 HSD17B12 HSD17B4 HSD17B6 HSDL2 HSP90AA1 HSP90AB1 HSP90B1 HSPA1B HSPA4 HSPA5 HSPA8 HSPA9 HSPB1 HSPB6 HSPD1 HSPE1 HSPG2 HTRA1 HYDIN HYOU1 IARS1 ICAM1 ICAM3 IDH1 IFITM3 IFT172 IFT22 IFT27 IFT54 IFT56 IFT80 IGF2R IGFALS IGLL1 IGLL5 IGSF1 IL1RAP IL6ST ILK IMMT IMPDH2 INPP5A IPO5 IQGAP1 IRS4 ISG15 IST1 ITGA2B ITGA3 ITGA5 ITGA6 ITGAM ITGAV ITGB1 ITGB2 ITGB3 ITGB5 ITIH1 ITIH2 ITIH3 ITIH4 ITLN1 ITM2B ITPA JAGN1 JAK1 JCHAIN JUP KCNAB2 KCNT1 KCTD12 KDELR1 KDM3A KDM4C KEL KIF22 KIF3B KIF4A KIRREL1 KLKB1 KNG1 KPNB1 KRAS KRT1 KRT10 KRT13 KRT14 KRT16 KRT17 KRT18 KRT19 KRT2 KRT36 KRT5 KRT6A KRT6B KRT6C KRT7 KRT72 KRT77 KRT78 KRT8 KRT82 KRT9 LAMB1 LAMC1 LAMP1 LAMTOR2 LAMTOR3 LAP3 LASP1 LBP LBR LCN2 LCP1 LDHA LDHB LGALS1 LGALS3 LGALS3BP LGALS8 LGALS9 LILRB3 LIMA1 LIMS1 LIN7C LIPE LITAF LMAN1 LMAN2 LMAN2L LMNA LMNB1 LNPEP LNPK LOC102724971 LPA LPCAT2 LPCAT3 LRG1 LRP1 LRPAP1 LRRC31 LRRC57 LRRK1 LRRN4 LSAMP LTA4H LTF LUM LXN LYN LYVE1 LYZ LZTFL1 M6PR MACF1 MACROH2A1 MAGT1 MAN1A1 MANF MAOA MAOB MARCKS MARCKSL1 MASP1 MASP2 MATN2 MATR3 MB MBL2 MBOAT7 MBP MCAM MCEMP1 MCM6 MCM7 MDH1 MDH2 MDM2 MDN1 MEI1 MELTF MFAP4 MFAP5 MFF MFGE8 MGA MGAM MGST1 MGST2 MGST3 MIF MLEC MMP9 MNDA MOB1B MOCS3 MOGS MPIG6B MPO MPP1 MRC1 MRGPRF MSH4 MSLN MSN MT-ATP6 MT-CO2 MTHFD1 MTOR MUC1 MUC16 MUC19 MUC5B MVP MX1 MXD4 MYADM MYCBP2 MYCBPAP MYCL MYDGF MYH1 MYH10 MYH11 MYH14 MYH4 MYH7 MYH9 MYL12B MYL6 MYLK MYO18A MYO1B MYO1C MYO1D MYO1G MYOF N4BP2 NAMPT NAP1L1 NAPA NAXE NCKAP1 NCOA2 NCSTN NDRG1 NDUFA10 NDUFB3 NDUFB5 NEBL NECAB2 NECTIN2 NEDD8 NEGR1 NHERF1 NHERF2 NIBAN1 NIBAN2 NID2 NIPSNAP3B NME1 NME2 NMT2 NNMT NNT NOA1 NOMO3 NOTCH2 NPC1L1 NPEPPS NPM1 NPR1 NPTN NQO1 NSDHL NSFL1C NT5E NTRK1 NUCB1 NUCB2 NUCLEOLIN NUP188 OGN OLFM4 OLFML2B OPA1 OR1M1 ORC3 ORM1 ORM2 OTUB1 OVGP1 OXSR1 P4HB PABPC1 PABPC4 PACSIN2 PACSIN3 PAFAH1B3 PAICS PAK6 PALM PALS1 PARK7 PARP4 PARVB PATJ PBRM1 PCBP1 PCDHGC5 PCGF5 PCMT1 PCNX1 PCOLCE PCYOX1 PDCD10 PDCD6 PDCD6IP PDCL PDE5A PDGFRB PDIA3 PDIA4 PDIA6 PDLIM1 PEBP1 PECAM1 PEF1 PF4 PFKL PFKM PFKP PFN1 PFN2 PGAM1 PGD PGK1 PGK2 PGLS PGLYRP2 PGM1 PGRMC1 PGRMC2 PHB1 PHB2 PHGDH PHKA2 PHPT1 PI16 PI4K2A PI4KA PIGR PIK3CB PIP PIP4K2A PITPNB PKHD1L1 PKLR PKM PKP2 PLA2G4A PLA2G6 PLCB1 PLCB3 PLCD1 PLCH1 PLEC PLEK PLG PLIN1 PLIN4 PLLP PLOD3 PLP2 PLPP1 PLS3 PLSCR1 PLSCR3 PLSCR4 PLTP PLXNB2 PMEL PNCK PNP PNPLA8 PODXL PON1 POR POSTN PPA1 PPIA PPIB PPL PPP1CA PPP1CB PPP2CB PPP2R1A PPP2R2A PPP3CB PRDM2 PRDX1 PRDX2 PRDX3 PRDX4 PRDX5 PRDX6 PRELP PRG4 PRKACA PRKAR1A PRKAR2A PRKCA PRKCB PRKCQ PRKCSH PRKDC PRNP PROCR PROM1 PROS1 PRPF8 PRPS1 PRXL2A PSMA1 PSMA2 PSMA3 PSMA4 PSMA5 PSMA6 PSMA7 PSMB1 PSMB2 PSMB3 PSMB4 PSMB5 PSMB6 PSMB7 PSMB8 PSMB9 PSMC2 PSMC3 PSMC5 PSMC6 PSMD10 PSMD11 PSMD13 PSMD14 PSMD2 PSMD3 PSMD6 PSMD7 PSMD8 PSME1 PSME2 PTBP1 PTGDS PTGES3 PTGFRN PTGIS PTGR1 PTGS1 PTK7 PTPN1 PTPRC PTPRF PTPRG PTPRJ PTTG1IP PTX3 PURA PVR PYGL PYGM PYROXD2 PZP QSOX1 QSOX2 RAB10 RAB11A RAB13 RAB14 RAB18 RAB1A RAB1B RAB23 RAB27A RAB2A RAB31 RAB35 RAB3D RAB5A RAB5B RAB5C RAB6A RAB7A RAB8A RAB8B RAC1 RAC2 RACK1 RAD23A RAD23B RAI14 RALA RALB RAN RAP1A RAP1B RAP2B RARS1 RBM12B RBP1 RBP4 RCN1 RDX RECK REEP5 RELA RENBP RER1 RETN RETREG3 RETSAT RFTN1 RFX3 RHAG RHCE RHEB RHOA RHOB RHOC RHOG RIOK1 RNF123 RNF213 RNH1 RNPEP ROCK2 ROR2 RP2 RPL10 RPL10A RPL11 RPL13 RPL13A RPL14 RPL15 RPL17 RPL18 RPL18A RPL19 RPL21 RPL22 RPL23 RPL24 RPL26 RPL27 RPL27A RPL28 RPL29 RPL3 RPL32 RPL34 RPL35 RPL35A RPL36 RPL36A RPL4 RPL5 RPL6 RPL7 RPL7A RPL8 RPL9 RPLP0 RPN1 RPN2 RPS11 RPS12 RPS13 RPS14 RPS15 RPS15A RPS16 RPS18 RPS2 RPS23 RPS24 RPS26 RPS3 RPS3A RPS4X RPS5 RPS6 RPS6KA3 RPS8 RPS9 RPSA RPUSD2 RRAS RRAS2 RRBP1 RRM2B RSAD2 RSU1 RTN2 RTN3 RTN4 RUVBL1 RUVBL2 S100A10 S100A11 S100A16 S100A2 S100A4 S100A6 S100A7 S100A8 S100A9 SAA1 SAA2 SAA4 SACM1L SAR1A SASH1 SCAMP1 SCAMP2 SCAMP3 SCAMP4 SCARB2 SCCPDH SCEL SCGN SCP2 SDCBP SDHA SDHB SDHC SEC11A SEC13 SEC22B SEC23A SEC61A1 SEC61B SEC63 SELENBP1 SELENOP SEMA3D SEMG1 SEPTIN10 SEPTIN11 SEPTIN2 SEPTIN7 SEPTIN8 SEPTIN9 SERINC1 SERINC3 SERINC5 SERP1 SERPINA1 SERPINA3 SERPINA4 SERPINA5 SERPINA6 SERPINA7 SERPINB1 SERPINB3 SERPINB6 SERPINC1 SERPIND1 SERPINF1 SERPINF2 SERPING1 SERPINH1 SETSIP SFRP1 SFT2D2 SH3BGRL SH3BGRL3 SH3BP4 SHBG SHF SHISAL2B SHROOM3 SIGLEC9 SIRPA SKIC2 SKP1 SLC14A1 SLC15A2 SLC16A1 SLC16A2 SLC1A5 SLC25A1 SLC25A11 SLC25A24 SLC25A3 SLC25A4 SLC25A5 SLC25A6 SLC26A2 SLC28A3 SLC29A1 SLC2A1 SLC2A3 SLC30A7 SLC34A2 SLC35B2 SLC39A11 SLC39A7 SLC39A8 SLC3A2 SLC40A1 SLC43A2 SLC43A3 SLC44A2 SLC44A4 SLC4A1 SLC4A2 SLC75A1 SLIT1 SLK SLMAP SMIM1 SMPD3 SMPDL3B SNAP23 SNAP91 SNCA SNRNP200 SNRPA SNX2 SNX6 SOD1 SOD2 SOD3 SORD SOX15 SPATA1 SPCS1 SPCS2 SPCS3 SPN SPP1 SPP2 SPPL2A SPTA1 SPTAN1 SPTB SPTBN1 SPTLC1 SQOR SRI SRL SRP68 SRPRA SRPRB SRSF1 SRSF3 SRSF4 SSR1 SSR3 SSR4 SSRP1 ST13 STAB1 STEAP1 STEAP2 STEAP4 STING1 STIP1 STK24 STOM STOML2 STT3A STT3B STX3 STX4 STX5 STX7 STXBP1 STXBP2 STXBP3 SUB1 SULT1A3 SULT2B1 SUMF2 SUN2 SUN3 SUPT16H SURF4 SUSD2 SYK SYNGR2 SYPL1 TAGLN TAGLN2 TALDO1 TAP1 TAP2 TAPBP TBC1D10A TBC1D2 TBXAS1 TCN1 TCP1 TECR TECTA TF TFG TFRC TGFBI TGM1 TGM2 TGM3 TGOLN2 THAP4 THBS1 THEM6 THY1 TIMM50 TKT TLN1 TLR2 TM4SF1 TM9SF2 TM9SF3 TM9SF4 TMBIM1 TMBIM6 TMED10 TMED2 TMED4 TMED5 TMED7 TMED9 TMEM109 TMEM115 TMEM119 TMEM14C TMEM165 TMEM192 TMEM205 TMEM33 TMEM43 TMEM64 TMEM97 TMF1 TMOD1 TMSB4X TMT1A TMTC4 TMX1 TMX3 TMX4 TNFAIP2 TNPO2 TNXB TOLLIP TOR1AIP1 TPBG TPI1 TPM1 TPM2 TPM3 TPM4 TPP1 TPPP3 TPT1 TRAM1 TRIM56 TRIP12 TRMT1 TRMT1L TSG101 TSLIG3A TSPAN15 TSPAN3 TSPAN4 TSPAN6 TSPO TTC9B TTF1 TTN TTR TUBA1B TUBA4A TUBAL3 TUBB TUBB4B TUBB6 TUFM TVP23C TXN TXNDC12 TXNDC5 UBA1 UBAP1 UBB UBE2F UBE2L3 UBE2N UBE2O UBE2V1 UBR4 UCHL1 UGDH UGGT1 UGP2 UPK1B UPK3B UQCR10 UQCRB UQCRC1 UQCRC2 UQCRFS1 UQCRQ USO1 USP15 USP5 USP9X VAMP3 VAMP8 VAPA VARS1 VASP VAT1 VCAM1 VCAN VCL VCP VDAC1 VDAC2 VDAC3 VIM VKORC1 VKORC1L1 VNN1 VNN2 VPS11 VPS26A VPS29 VSIG4 VSIR VTA1 VTCN1 VTN VWA5A VWF WARS1 WBP2 WDR1 WDR11 WDR35 WNK1 WWC2 XK XKR3 XPNPEP1 XPO1 XPO7 XRCC5 XRCC6 YARS1 YBX1 YES1 YIF1A YIPF5 YWHAB YWHAE YWHAG YWHAH YWHAQ YWHAZ ZG16B ZMPSTE24 ZMYM1 ZNF225 ZNF317 ZNF672 ZNF804B ZZEF1
Column: jci-134-176161-s069.xlsx-Figure_6B-protein; jci-134-176161-s072.xlsx-Figure_6B-Unnamed_1

Genes (401): A1BG ABHD12B ACTB ACTC1 ACTN1 ACTN4 ACTR3 ADD3 ADH1B ADIPOQ AFM AGT AHSG AIFM1 ALAD ALB ALDH1A2 ALOX15 ANO1 ANXA6 ANXA7 ANXA8 AOX1 AP2A1 AP2M1 APCS APOA1 APOA4 APOB APOD APRT ARF3 ARHGDIA ARHGEF2 ARL3 ARL6IP1 ATL3 ATP2B1 ATP2B2 ATP5F1E ATP5MC1 ATRN AZGP1 BAG2 BAIAP2 BBS7 BCAP31 BCHE BROX BST1 C1QB C9 CA4 CAB39 CACNA2D1 CAD CALB2 CALM3 CALR CAMP CANX CAPG CAPN1 CAPZA2 CBR1 CD109 CD163 CD200 CD248 CD44 CD53 CD63 CEACAM6 CES1 CFD CHCHD3 CHP1 CKAP4 CLDN1 CLEC3B CLIC1 CLIC3 CLIC4 CLIC5 CNDP2 CNP COL1A1 COL3A1 COMP COTL1 CPN1 CPN2 CPNE3 CRB2 CRIP1 CRIP2 CRKL CRP CSRP1 CST3 CTNNA1 CTNNB1 CYBA CYBB DBNL DCDC1 DCN DDOST DLST DNPH1 DOCK2 DPP4 DSTN DYNC1I2 DZIP1 EHD4 EIF3B EIF3F EIF3I EIF3K ENG EPB41 EPS8 ERGIC1 ESYT2 ETFA EZR F8 FAM186B FBN1 FCER1G FCGBP FCGR3A FGG FHL1 FKBP11 FSIP2 FTH1 FTL GALNT2 GANAB GAS1 GC GDI2 GLUL GMPR GNA11 GNAI1 GNAI3 GNAQ GNAS GNB2 GNG12 GOLIM4 GPC4 GPD2 GPI GPM6A GPR107 GSN GSTM1 GSTM3 GSTP1 GYPC H2AC4 H2AX H2BC13 H3C1 H4C1 HACD3 HAPLN2 HEBP1 HEG1 HLA-C HLA-DPB1 HLA-DRA HLA-DRB1 HLA-DRB5 HLA-E HM13 HNRNPD HPCAL1 HPX HRG HSDL2 HSP90B1 HSPA5 HSPA9 ICAM3 IFT172 IFT27 IFT56 IGFALS IQGAP1 ITGA5 ITGAM ITGB1 ITIH1 ITIH2 ITLN1 KIF3B KLKB1 KNG1 KRAS KRT18 KRT6C LAMP1 LAP3 LCP1 LDHB LIPE LITAF LMAN1 LMAN2 LMNB1 LRRN4 LSAMP LYN LYVE1 LYZ MBOAT7 MBP MDH1 MDH2 MDM2 MEI1 MFAP5 MFGE8 MSLN MUC16 MVP MYADM MYCBPAP MYDGF MYH11 MYO1C MYO1D MYOF N4BP2 NDUFA10 NEGR1 NHERF1 NIBAN2 NIPSNAP3B NOA1 NPM1 NSDHL NUCB1 NUCLEOLIN P4HB PAK6 PARK7 PARP4 PARVB PATJ PCGF5 PDCL PDIA3 PDIA4 PDIA6 PEBP1 PFN2 PGAM1 PGK2 PGLS PHB2 PI4KA PLA2G6 PLCB1 PLCD1 PLOD3 PLS3 PLSCR4 PON1 PPA1 PPIB PRDX5 PRDX6 PRKCB PRKCSH PRKDC PRNP PROCR PROM1 PSMA1 PSMA3 PSMA6 PSMA7 PSMB4 PSMB5 PSMB6 PSMD14 PTTG1IP QSOX2 RAB13 RAB7A RAC1 RAP1A RBP4 RDX RECK REEP5 RFX3 RHCE RHOA RNPEP RP2 RPL10 RPL15 RPL17 RPL19 RPL26 RPL32 RPL34 RPL35 RPL35A RPL4 RPL6 RPL7 RPS16 RPS3A RPS9 RPSA RRBP1 RTN3 S100A11 S100A4 SCAMP2 SCARB2 SEC11A SELENBP1 SERINC1 SERP1 SERPINA4 SERPINA6 SERPINA7 SERPINC1 SERPIND1 SERPINF2 SETSIP SHBG SHF SIGLEC5 SLC25A1 SLC25A6 SLC28A3 SLC29A1 SLC2A1 SLC39A7 SLC44A2 SLC4A2 SLMAP SOX15 SPCS2 SPN SSR3 STING1 STK24 STT3A STT3B STX5 STXBP2 SUPT16H SYK SYNGR2 TAGLN2 TBC1D10A TF TGM1 TGOLN2 TM4SF1 TMBIM6 TMED2 TMED4 TMED5 TMED7 TMEM14C TMX1 TNFAIP2 TSPAN3 TSPAN4 TSPO TTR TUBB4B TVP23C UBA1 UPK1B UPK3B UQCRB VAMP8 VARS1 VAT1 VDAC1 VDAC3 VIM VKORC1 VSIG4 WDR35 XKR3 YIPF5 YWHAE
Column: jci-134-176161-s070.xlsx-1_Cases_vs_Ctrl-Protein_Name

Paper: PMC11093605 (part 1 of 4)
